Paper: PMC9360553
Source: Rummagene, which extracts columns of genes from supplementary tables. Genes are given as human symbols even where the study used another organism, and not in the table's order.

Column: Table1.XLSX-Sheet1-Driver_gene_related_metabolic_pathway_network
Caption: Click here for additional data file
Genes (18): CDH8, CDH1, EFNB3, ELF3, RNF43, KRAS, CTNNB1, SMAD4, RHOA, B2M, MAP2K7, BCOR, OR11L1, HLA-B, PIK3CA, TP53, ARID1A, PTEN

Column: Table1.XLSX-Sheet3-Differential_genes_of_high_latitude_and_types_of_mutations
Caption: Click here for additional data file
Genes (614): CTSV, LYG2, SCGB1D4, PILRA, MUC6, HAO2, SPANXD, QPCT, GRXCR1, OR2AG2, NALCN, SOX11, ASB15, BRSK2, CFAP161, GPRC5D, SPATS1, THNSL1, OPN5, ITGAD, DACT1, LUZP4, LZTS1, EPB41L4A, DRD5, BRIX1, FTMT, PRLHR, DENND2A, FER1L6, BCAS1, GXYLT2, STAC3, MEIS2, IL4I1, THBS4, SH2D6, F10, AMT, INSC, CPLX4, POU2AF2, PRSS1, SLC13A4, NKX3-2, VMO1, KRT40, TDRD9, SIRPD, PRSS50, SMPD3, CYP2B6, NPAP1, AQP8, TBPL2, KRT12, OR52A1, KRT72, TTBK1, MUCL3, BARHL1, AQP12A, PEX5L, CAMK2G, SLC24A2, MFSD2A, OLIG2, CPZ, CA9, FRMD7, CSN2, H3C11, LILRA4, DGKI, IQCF2, GRM1, SLC35E4, ZNF683, TFAP2C, OGDHL, TAS1R3, WARS1, SLIT1, DMRTC2, C1orf141, OTUD6A, MAJIN, FMO5, FFAR4, SAXO5, BRS3, USP9Y, AP3M2, FBXO5, GBP4, NLGN4Y, OTX2, ALDH1L1, RFX2, ADAM22, COL6A5, P3H1, PRTN3, KRTAP1-5, CNBD2, NRG1, KCNG4, GNG3, MYPN, MYO7B, KHDRBS2, MYOG, NCF2, IL18BP, SYT5, SLC5A12, FCGR2A, NELFCD, TENM1, GPR20, SIGLEC7, RTL1, AVIL, ZER1, RHOXF2B, CD274, SCGB1D1, RAB40A, GAGE12J, CDH12, SLC17A8, BPI, SLC23A3, NETO1, AIM2, UTY, IL2RA, KRTAP3-3, SLAMF8, VSTM1, ITPKA, RGS11, BPIFA3, CRISPLD1, OR10K1, PLEKHN1, OR4D10, SLC9A3, SLC6A6, OR14A16, RPL22L1, REG3G, GFI1B, BMPR1B, HLA-DOA, IFITM1, MYL3, PROKR2, AMHR2, OR2AT4, ABCB4, BCAT1, OR7A5, SLC6A13, FPR3, OR6K3, HAPLN2, SYNDIG1, DGKA, SLC18A1, B3GALT5, APMAP, APOL5, OXGR1, PLA2G4F, CLEC4A, SAMD3, TPH2, USP29, NUP210L, CST8, HHATL, MROH2B, HAVCR2, ISYNA1, BCL2A1, NOP56, SCN5A, RXFP2, ADRA2C, LIN9, FPR2, GRM4, COL6A3, TYMP, OR5F1, FAM9B, IFI44L, RBPJL, IFNK, MCM6, H1-7, ST8SIA2, OSCAR, WNT4, SCGB1A1, KIRREL2, SH2D7, AVP, MYEOV, OLFM2, USP26, WNT6, OAS2, VEPH1, ACSM4, IFI30, EOMES, HMX2, GLRA2, FPGT-TNNI3K, ASS1, KIR2DL1, OR56A1, OPRD1, LRRC18, FAM169A, CCL18, CFAP206, MS4A14, SLC8A3, GNA11, STAC2, AQP12B, DGKK, RCN3, ZFP69B, NBPF4, ITGBL1, CLEC4E, POGLUT2, ZIM3, OR4C15, OIT3, LRTM2, RHBG, METTL1, SHISA2, KRTAP13-2, PSKH2, LHCGR, SP7, PRAMEF5, CD300E, CPVL, FAM178B, FAM153A, ELSPBP1, TSPYL6, BICC1, PCSK1, HAO1, SLC43A3, DEFB123, POTEG, GALNTL5, KRT25, C3, CRYGD, GPR141, TRIM60, PDZK1, F13B, RHOXF2, KRTAP9-3, NHERF4, CRX, C1orf94, SIGLEC9, HAPLN1, COL6A6, RAB42, BCO2, SLITRK6, WEE2, KCNK10, RNASE2, RBFOX1, PRRX1, HSD3B7, PRSS37, HHLA2, DPY19L2, PPM1E, CD163, SPATA22, HYAL4, PAK5, TEX35, SLC38A5, SLC26A9, DLX2, SPAG11A, CETN1, NR5A2, CCDC63, CCL26, MFHAS1, SLC30A4, TLR2, UGT3A2, EPSTI1, ERP27, DISP1, CYBB, POTEC, COL18A1, KRTAP4-12, TREX2, GP2, IGSF6, LRRC32, CDC20B, TEKT4, TAT, TEX11, POMK, FSIP2, PLXNC1, CEL, FGF6, KRT35, CTSB, HCN4, LCN8, CLEC18C, CLDN12, GLI1, EYA4, OR11G2, EVX2, LRFN2, LIN28A, ESPN, PDHA2, CASR, UBASH3B, SYNPR, NKX2-8, SPAG6, MATN2, ZNF488, KCNF1, KLHDC7B, GPX8, ACMSD, NRTN, OR2C3, TUBA3E, DRAM1, NAT16, TAF1A, KRTAP4-11, RNASE4, ASCL3, H2AC14, TMPRSS6, TRIM48, SOST, CLEC4D, EPS8L1, SLC7A2, DEFB128, MRGBP, MORC1, GGT5, FGF8, RHBDF2, CABS1, OR52K2, ECHDC2, IRX5, NME1, LYAR, ECE2, RTP5, FKBP6, SPMAP1, RNASE3, RAC3, KCNH4, SPATA21, NLRP13, UTP25, CPM, CD300LF, TMEM202, FAM177B, FOXI1, NEMP1, CHRNA9, ADAM30, C1orf21, GPR26, ANKIB1, PLA1A, KRTAP4-6, OR8H1, KCNJ10, BTN1A1, AQP9, IL17REL, KLK8, PCNA, OR52J3, CLEC12A, UTS2B, CPLX2, FOXL1, IFIT2, TLR8, OLAH, PRSS38, UCMA, CLEC6A, RCN1, SLC6A18, UBE2S, DEFA4, EFHC2, ADORA1, CD84, NLRP8, ZNF618, KRT28, GPR143, ICAM1, CD86, ATOSA, TRH, CDHR1, FCER1G, PDE6H, RAB39A, C1orf116, GABRG2, KCNK13, TINAG, FOXP3, LUM, EFCAB3, MMP28, C3AR1, PKLR, SLC25A23, CCL1, DNAJC12, EDDM3B, SLC9A1, ASB16, MPO, OR1K1, TP53TG3D, IQCH, COL17A1, BDNF, C6orf58, CENPN, OR7G2, SPATA31D1, PLXNB3, KCND2, EPHB1, CCR1, VGLL2, NHERF1, PPEF1, ARL14, GCNT2, FRMPD3, OR5AU1, IGSF1, FABP6, TRMT6, KLHL1, AKR1D1, DAZL, CHRNA6, TNFRSF10C, H1-5, LILRB4, OR1C1, LTB4R, CCL28, TM4SF4, GJD4, STK32C, EIF1AY, ART1, CGB2, GZMB, NEIL2, OR4N2, FUT6, NKAIN2, LRIT2, RTBDN, DNAJC5B, GUCA1A, PAPPA2, DCHS2, SP5, CITED1, ZAN, CTPS1, OTOL1, KRAS, GSG1, AZU1, CD70, TNN, PRAM1, TRIM67, SUCNR1, GRB14, TAS2R16, PRSS57, DOK5, HOXA2, OSM, HSF2BP, INSM1, FABP7, MAP7D2, H4C13, NOX3, MEGF11, ALAS2, FOLH1, GRIA3, CATSPER1, PDCD2L, PTPRS, TAP1, H3C2, ACOT11, RELN, OR10K2, GCG, PROM2, OR10S1, ADAM29, KRT84, SULT6B1, KRTAP9-9, RSPH14, TMC2, KIR2DL3, COL4A4, CCL3L3, NKAIN1, SYT16, ADAM11, TMPRSS13, SIRPB1, SLC38A3, SPAG16, GBP7, S100A3, MIA2, AHDC1, HTR3E, MPIG6B, ANKRD30B, LSMEM2, ZPBP, KRT18, FOLR1, UPK1B, CNMD, YDJC, SAG, SPATA12, DUOXA2, ALX4, FOXC2, TMEM200A, AOC1, KRTAP10-1, IL27, OR7G1, KCNJ1, PACC1, CCN4, FBN3, OR1A1, ADCY1, OTOA, TMC3, LACTB2, ADAMDEC1, UGT1A8, MUC5AC, TFEC, ZP3, SULT1C2, SEZ6, FGF21, NECTIN4, C11orf16, TLE4, HK3, OR7D4, CXCL16

Column: Table1.XLSX-Sheet4-Differential_genes_of_low_latitude_and_types_of_mutations
Caption: Click here for additional data file
Genes (467): FHL5, B3GALT2, HHIP, CA10, ACADSB, SOX2, RXFP1, TMIGD1, TMCC2, NTF3, OMD, PHYHIPL, IL6R, CHRNA7, PABPC5, SLC37A2, TMEM61, GALNT17, NFE2L2, GADD45G, PTPRN, ST8SIA6, MOCS1, CUX2, UNC79, ZNF157, TNFRSF8, FTH1, SERPINB10, OGFRL1, CELF4, PEBP1, FBLN1, CBFA2T3, RTL4, CD1A, ABCC8, CERS4, RHEX, EPHA5, KCNB2, CD200R1, NRN1, FAM20A, HK1, RILP, STAC, GPR27, CLPS, PPP1R3F, SCG2, ZNF570, LSP1, SIGLEC6, FGFR1, MAGEE2, OCEL1, NELL1, SPOCK3, CHGB, TMEM196, GABRB1, THBD, TSPAN5, ZBTB47, GID4, P2RX1, SLC8A1, GPR55, PARVA, KLHL4, PLPP1, DPEP1, GPC5, ABCC9, SPX, CES1, MAPK8IP1, LEPR, SLC31A2, CFC1, SERPINI2, PSG4, PLPP3, CDH2, MT1HL1, ASIC2, NXN, KRT27, C1QTNF9, FAM13A, CHGA, NAAA, GAS7, HS3ST4, OXCT1, PTGIS, PIM2, RRAGD, CBX6, SLITRK4, SCTR, KIF5C, FGF14, TIMP3, MDGA1, UNC80, TCL1A, DRP2, S1PR3, RGS20, SYT4, CYP2E1, ENPEP, ACKR5, NDNF, FYCO1, NTAN1, CIART, VSX1, THRSP, SLITRK2, TSPAN7, RORB, CPA2, SLIT3, TOX2, MYT1L, PGAM4, TDRD10, CCDC106, WNT7A, ODF4, FFAR3, GNAI1, SLC4A10, BCL2, ACSM5, ENOX1, FBLN2, CLC, HERPUD1, GUCY1B1, FSTL5, TMCO5A, HCN1, ZNF534, PHYH, CSF2RB, IL34, MCAM, PTPN5, PVALB, SNAI3, CPA3, SELENOW, CLEC10A, NIPAL1, LY96, GNAL, AOX1, CYP1A2, GRIK1, OSBPL1A, CYTL1, CSN3, EDARADD, DNAJC4, EVC, TMEM178A, ADARB2, DDX25, C12orf57, RTN1, LHPP, CHIA, TNNT3, RPL27, EPHA4, CDH18, MAP1A, VSTM4, DDO, RALYL, NUDT11, CRY2, ZNF569, SEMA3D, ZBTB4, SLC1A2, MAGEH1, OSR1, ITGB7, IDNK, MKX, STAR, C11orf87, FOLR2, CCL2, SOX7, NGF, SEZ6L, MGP, PURG, ITGA9, TCF21, SLC6A2, MSRA, FBLN7, SLITRK1, TRIM6, TTC7B, NCAM2, FAM228A, SCG5, PAOX, IQCJ-SCHIP1, SPSB4, CD1C, EID1, PCDHGB7, GLI3, CAMK1, APLP1, ZNF454, DLK1, FOXN3, PALMD, GSTA4, ELMOD1, ROR1, SYCN, F13A1, EBI3, GCSAML, EFHD1, PRX, LGALS12, SH3BGRL, FAM110B, FAM149A, GADL1, ANO4, PDCD4, ODAD2, NMUR1, IL17F, VAMP2, IMPA2, CIMIP2B, TACR1, RSPO1, PNLIPRP1, PCDH19, CADM4, ACO2, PPM1L, FCER2, ADCY8, ST8SIA1, TAMALIN, LRRTM4, ZNF667, ACADM, CHST15, FGF13, ILK, EID3, KERA, CYTIP, C1QTNF3, SLC24A4, PCDH7, LILRB5, TRHDE, LRRC17, KCNS2, ZNF568, GNG11, CTNNA2, ZP2, NCR3, PBX3, CDH10, ACOX3, ALDH1A2, ARRB1, ADRA1B, BRSK1, HTR1B, ZNF425, SRRM4, HMOX1, COLEC12, EPHB6, BLVRA, LAMA2, UQCR11, ATP8B2, LINGO2, PTGDS, SMPDL3A, ESR1, KRTAP4-8, DPEP3, CDK15, BAD, CCL13, CXCR1, P2RY12, ANXA6, AKNAD1, ENPP2, ERVFRD-1, TCEAL1, SLC6A17, PGLYRP2, AGTR2, SCG3, GPR146, BPIFC, DEPDC7, PCDHGB6, NR2F1, FDCSP, CPA1, TMEM256, NEUROD1, CILP, PTF1A, IL17D, CD180, IL5RA, GPR183, HDX, FAM181A, TMEM200B, GALNT14, TSHZ3, PNRC1, IL17A, IRAG2, FEV, SEC14L5, SEMA3A, CYP1B1, SFTPC, BMX, SLC47A2, CST6, PTGFR, RASL11B, TIMP4, GLRB, ZCCHC24, KLHL13, EPHX1, FAM13C, LAYN, FCGR3B, EIF3L, MPDZ, ABHD8, POMC, ACTL6B, HPD, ITPR1, MTSS2, ERO1B, CLDN8, RNF122, GPR119, FCN1, SNCA, L3MBTL4, DOK6, WNT5B, PADI4, PCDHGA2, CX3CR1, RPL9, IL16, ZNF483, INSRR, ABCA6, CELA3B, NACC2, CFAP58, CRYBA2, DNER, SLAMF7, FAM180A, KCND3, CELA3A, P2RY10, BOC, CEBPE, PTGER4, ZNF415, CDO1, CXCR5, ADCYAP1, PODN, CYRIA, CELA2A, GSTM3, RASSF5, HCAR3, FEZF2, AJAP1, ZNF382, CCL19, PCYT1B, PNLIP, CLEC9A, SLC22A2, CRISPLD2, NFIX, PLIN2, SLC16A12, ST8SIA3, NHLRC4, ZNF829, HADHB, SCN9A, CYP27A1, RGR, FAM161B, IL1R2, LRRC4C, BAG2, WASF1, PDE1A, CRYBB1, ZNF25, GLIPR1L2, DBP, ZNF71, CNDP1, PDE8B, WNT9B, ZNF583, NAP1L3, NR0B1, KLHDC1, TAGAP, RGS9BP, COL8A2, CD52, PGPEP1L, SGCE, GLYATL2, PLA2G1B, WNK3, PHACTR1, DLC1, HOXC5, CDH22, NOD2, NMRK1, KCNA4, ADIPOQ, RCSD1, RNF217, CAT, DIRAS3, DHRS4
